Paper: PMC13561739
Gene lists read by software from the paper's tables and supplementary files (Rummagene). Names were converted to human gene symbols, whatever the organism studied; row order is not kept.

Column: tau-15-08-289-supplementary.pdf-0-Approved_symbol; tau-15-08-289-supplementary.pdf-0-HGNC_ID
Genes (111): ADRA1A, ADRA1B, ADRA1D, ADRA2A, ADRA2B, ADRA2C, ADRB1, ADRB2, ADRB3, CHRM1, CHRM2, CHRM3, CHRM4, CHRM5, CHRNA1, CHRNA10, CHRNA2, CHRNA3, CHRNA4, CHRNA5, CHRNA6, CHRNA7, CHRNA9, CHRNB1, CHRNB2, CHRNB3, CHRNB4, CHRND, CHRNE, CHRNG, DRD1, DRD2, DRD3, DRD4, DRD5, GABBR1, GABBR2, GABRA1, GABRA2, GABRA3, GABRA4, GABRA5, GABRA6, GABRB1, GABRB2, GABRB3, GABRD, GABRE, GABRG1, GABRG2, GABRG3, GABRP, GABRQ, GABRR1, GABRR2, GABRR3, GLRA1, GLRA2, GLRA3, GLRB, GRIA1, GRIA2, GRIA3, GRIA4, GRID1, GRID2, GRIK1, GRIK2, GRIK3, GRIK4, GRIK5, GRIN1, GRIN2A, GRIN2B, GRIN2C, GRIN2D, GRIN3A, GRIN3B, GRM1, GRM2, GRM3, GRM4, GRM5, GRM6, GRM7, GRM8, HRH1, HRH2, HRH3, HRH4, HTR1A, HTR1B, HTR1D, HTR1E, HTR1F, HTR2A, HTR2B, HTR2C, HTR3A, HTR3B, HTR3C, HTR3D, HTR3E, HTR4, HTR5A, HTR6, HTR7, OPRD1, OPRK1, OPRL1, OPRM1
